Gene lists read by software from the paper's tables and supplementary files (Rummagene). Names were converted to human gene symbols, whatever the organism studied; row order is not kept.

Genes (5): BCL2, DNMT1, GAPDH, TP53, VEGFA
Column: mmr-15-04-2029.nxml--Gene
Caption: primer sequences and positions of the CCGG sequence for each gene are listed in **Table I**  PrimersBCL2VEGFP53DNMT1DNMT3aDNMT3bGAPDH

Paper: PMC5364960
